Paper: PMC9820801
Source: Rummagene, which extracts columns of genes from supplementary tables. Genes are given as human symbols even where the study used another organism, and not in the table's order.

Column: ijms-24-00201.nxml--Immune_Infiltration_Subtype
Caption: et al. (2018) into six immune infiltration subtypes (C1-6) characteristic of different cancer types (**Table 2**)  Immune infiltration type vs. cancer type [88]C1C2C3C4C5C6
Genes (5): C2, C3, C4A, C5, C6
